Gene lists read by software from the paper's tables and supplementary files (Rummagene). Names were converted to human gene symbols, whatever the organism studied; row order is not kept.

Genes (12): HDAC8, HDAC2, HDAC11, HDAC10, HDAC9, CRKL, HDAC3, HDAC6, HDAC4, HDAC1, HDAC7, HDAC5
Column: v1.xml-Table_1-Gene

Paper: PMC5733635
